Paper: PMC9906673 (part 4 of 4)
Source: Rummagene, which extracts columns of genes from supplementary tables. Genes are given as human symbols even where the study used another organism, and not in the table's order.

Column: BLOODA_ADV-2022-008445-mmc3.xlsx-responder-Day_0_vs_Day2
Caption: Supplemental File 3
Genes (226): ACP2, ACRBP, ADA2, ADAMTS5, AGRN, ANKRD22, ANXA4, APOBEC3A, APOL1, APOL3, APOL6, ATOX1, BAIAP3, BATF2, BLVRA, BST2, C1QA, C1QB, C1QC, C1orf54, C2, CASP5, CBR1, CD38, CFB, CIMAP1B, CLEC4G, CLEC6A, CMPK2, CPAMD8, CREB5, CTSL, CUL1, CXCL10, CXCL11, CXCL9, CYBB, CYSLTR1, DDX60, DDX60L, DHX58, DPEP3, DTNA, DTX3L, DYSF, E2F2, ECE2, EIF2AK2, ELOVL3, EPB41L3, EPHB2, EPSTI1, ETV7, FAM20A, FBXO6, FCER1G, FCGR1A, FCGR3A, FCN1, FGD2, FGD4, FGL2, FMNL2, FOSL1, FRMD3, FZD5, GBGT1, GBP1, GBP2, GBP4, GBP5, GCH1, GM2A, GPBAR1, GPM6B, GPR84, GRN, GUCY1B1, H2BC21, H2BC5, HELZ2, HESX1, IDH1, IDO1, IFI27, IFI30, IFI35, IFI44, IFI44L, IFI6, IFIT1, IFIT3, IFITM1, IFITM3, IGSF6, IL1RN, IL27, IL4I1, IRF1, IRF7, ISG15, JAK2, JPH4, KCNE3, KDM1B, KIAA1958, KLHDC7B, KMO, LAMP3, LAP3, LGALS3BP, LGALS9, LILRA1, LILRB1, LILRB4, LIPA, LMNB1, LOXL3, LSR, LY6E, LY96, MARCKS, MARCO, MFSD2A, MICU1, MMP19, MS4A4A, MSR1, MT2A, MTHFD2, MUC1, MX1, MX2, MYBPC3, MYO7B, MYOF, NCAPH2, NCF1, NEXN, NMI, NR1H3, NR6A1, NT5C3A, OAS1, OAS2, OAS3, OASL, OTOF, P2RY12, P2RY6, PARP14, PARP9, PDCD1LG2, PHLDB3, PLAC8, PLCD3, PLSCR1, PLXNB1, PNPO, PSMB9, PSME2, PSTPIP2, RAB39A, RGL1, RIDA, RIN1, RRAS, RSAD2, RTP4, RUFY4, SAMD4A, SAMD9L, SCIMP, SDC3, SECTM1, SEPTIN4, SERPINA1, SERPING1, SH2B2, SHISA4, SIGLEC1, SIGLEC11, SIGLEC16, SIGLEC7, SIRPD, SLAMF7, SLAMF8, SLC1A3, SLC27A5, SLC31A2, SLC6A12, SLC7A7, SMCO4, SMPDL3A, SMTNL1, SORT1, SPATS2L, SQOR, STAC3, STAT1, STAT2, SYP, TAP1, TCF7L2, TCN2, TGM2, TMEM8B, TMPRSS3, TNF, TNFSF10, TNFSF13B, TNNT3, TNS1, TRIM22, TYMP, UBE2L6, USP18, VAMP5, VSIG10L, WARS1, WNT10B, XAF1, ZBP1, ZGLP1, ZNF10, ZNF540

Column: BLOODA_ADV-2022-008445-mmc3.xlsx-responder-Day_2_vs_Day7
Caption: Supplemental File 3
Genes (459): ABCA1, ABCD1, ABI3, ACOD1, ACOX2, ACP2, ACSL1, ACVR1B, ACVRL1, ADA2, ADAMTS5, ADAMTSL4, ADAP2, ADGRV1, ADM, ADPRH, AGRN, AIF1, ALPK1, ANKRD22, ANKRD23, APOBEC3A, APOL1, APOL3, APOL4, APOL6, ARHGAP23, ARL11, ATF5, ATOSB, ATOX1, ATP6V1B2, BAIAP2L2, BATF2, BATF3, BCL2A1, BCL6, BEST1, BLVRA, BST2, C10orf105, C17orf67, C19orf38, C1QA, C1QB, C1QC, C1QTNF6, C1orf162, C1orf54, C2, C3AR1, C5orf63, CA14, CALHM6, CARD16, CARD6, CASP1, CASP5, CBR1, CCR1, CCRL2, CD300C, CD300E, CD300LF, CD38, CD68, CD69, CD86, CDC42EP2, CDC50B, CDHR5, CDKN1A, CFB, CHMP5, CIMAP1B, CISH, CLEC4G, CLEC6A, CLIP3, CMPK2, CNDP2, COA3, COL10A1, CPAMD8, CSF1R, CSF2RB, CTSD, CTSL, CUL1, CXCL10, CXCL11, CXCL9, CYBB, CYSLTR1, DDX60, DDX60L, DENND6B, DHX58, DOCK4, DPEP3, DPYSL2, DRAM1, DRAP1, DTX3L, DYSF, E2F2, ECE2, EIF2AK2, ELOVL3, EMILIN1, EPB41L3, EPSTI1, EPX, ETV7, FAM110B, FAM171B, FAM20A, FBP1, FBXO6, FCER1G, FCGR1A, FCGR2A, FCGR3A, FCN1, FFAR2, FGD2, FGL2, FKBPL, FLVCR2, FMNL2, FPR1, FPR2, FRMD3, FTL, FUOM, FZD2, FZD5, GBGT1, GBP1, GBP2, GBP4, GBP5, GCH1, GIMAP4, GIMAP6, GIMAP8, GLMP, GLUL, GM2A, GNB4, GNS, GOLGA8A, GPBAR1, GPR84, GRINA, GRN, H2BC12, HCK, HELZ2, HERC5, HERC6, HESX1, HK3, HLA-DPA1, HRH2, HSD3B7, HSPA6, HTRA1, ICAM1, ICAM2, IDH1, IDO1, IFI27, IFI30, IFI35, IFI44, IFI44L, IFI6, IFIH1, IFIT1, IFIT2, IFIT3, IFITM1, IFITM3, IFNGR2, IGF2BP3, IGSF22, IGSF6, IL15, IL15RA, IL1RN, IL27, IL4I1, IRF1, IRF7, IRF9, ISG15, ISOC2, ITGA2, ITIH1, JAK2, JPH4, JUP, KCNAB1, KCNE3, KCNJ2, KCNMB1, KDM1B, KIAA1958, KLHDC7B, KLRB1, KLRC4-KLRK1, KLRK1, KREMEN1, KRTCAP3, KYNU, LACC1, LAMP3, LAP3, LFNG, LGALS3BP, LGALS9, LILRA1, LILRA2, LILRA5, LILRB1, LILRB2, LILRB3, LILRB4, LIPA, LMNB1, LMO2, LOXL3, LPCAT2, LRRC25, LRRC4, LRRK2, LTBR, LY6E, LY96, LYL1, MAFB, MARCKS, MARCO, MEFV, MICU1, MKRN2OS, MMP19, MNDA, MPEG1, MS4A4A, MS4A7, MSR1, MSRB1, MT2A, MTHFD2, MUC1, MX1, MX2, MYBPC3, MYD88, MYO7B, MYOF, NADK, NAGK, NAPA, NCAPH2, NCF1, NCKAP5L, NEXN, NGFR, NINJ1, NLRC4, NLRP3, NMI, NOTCH4, NPC2, NR1H3, NT5C3A, OAS1, OAS2, OAS3, OASL, OTOF, P2RY12, P2RY13, P2RY6, PARP10, PARP12, PARP14, PARP3, PARP9, PDCD1LG2, PEX5L, PFKFB4, PIK3AP1, PILRA, PJVK, PLA2G2C, PLA2G4A, PLAC8, PLEK, PLEKHO1, PLEKHO2, PLSCR1, PLXNB1, PLXNB2, PML, PNPO, PPARGC1B, PRMT2IP, PRRG4, PSAP, PSMA4, PSMB10, PSMB9, PSME2, PSTPIP2, PTPRO, PTPRU, PYCARD, RAB10, RAB20, RAB39A, RASGEF1B, RBBP8, RBM47, REC8, RELL2, RENBP, RGL1, RGS19, RILP, RILPL1, RIN1, RIN2, RNH1, RPP25, RRAS, RRP12, RSAD2, RTP4, RUFY4, S100A11, S1PR2, SAMD4A, SAMD9, SAMD9L, SAT1, SCARB2, SCARF1, SCIMP, SCML4, SCUBE2, SDC3, SDSL, SECTM1, SEMA6C, SEPTIN4, SERPINA1, SERPING1, SH2B2, SHISA4, SIGLEC1, SIGLEC11, SIGLEC14, SIGLEC16, SIGLEC7, SIRPB1, SIRPD, SLAMF7, SLC15A3, SLC16A13, SLC16A3, SLC1A3, SLC1A5, SLC27A5, SLC29A1, SLC2A6, SLC31A2, SLC37A2, SLC43A3, SLC49A3, SLC6A12, SLC7A7, SLC8A1, SLFN14, SMAD9, SMCO4, SMIM10L2A, SMPDL3A, SMTNL1, SORT1, SP110, SPI1, SQOR, SRC, ST3GAL5, STAC3, STARD8, STAT1, STAT2, STRC, STX11, SYP, TAP1, TAS2R4, TBC1D2, TCF7L2, TCN2, TENM1, TET1, TGM2, TIPE2, TLR1, TLR4, TLR7, TLR8, TMEM8B, TMT1B, TNF, TNFAIP2, TNFAIP6, TNFRSF8, TNFSF10, TNFSF13, TNFSF13B, TNNI2, TNS1, TNXB, TOR4A, TPMT, TRAFD1, TREX1, TRIM22, TTYH3, TUBA1A, TYMP, TYROBP, UBE2L6, UNC5A, USP18, VAMP1, VAMP5, VDR, VPS37C, VSIG10L, VWA3A, WARS1, WNT10B, XAF1, ZBP1, ZGLP1, ZNF248, ZNF483, ZNF540, ZNF703, ZNF827, ZNF878

Column: BLOODA_ADV-2022-008445-mmc3.xlsx-Day2-non_vs_responder-Gene
Caption: Supplemental File 3
Genes (8): AIRE, C1orf54, CCSER1, DBNDD1, KIF26B, LIX1, PARM1, SMTNL1

Column: BLOODA_ADV-2022-008445-mmc2.xlsx-2_doses-Day_0_vs_Day2
Caption: Supplemental File 2
Genes (283): AANAT, ACOX2, ACP2, ACSL1, ADAMTS5, ADCY6, ADGRV1, ADM, ADPRHL1, AGRN, AIM2, ALDH7A1, ANGPT1, ANKRD22, ANXA10, APOBEC3A, APOE, APOL1, APOL4, APOL6, ARHGAP44, ATOX1, ATP1B2, BAIAP2L2, BATF2, BATF3, BCL2A1, BCL2L14, BLVRA, BST2, C1QA, C1QB, C1QC, C2, C3AR1, CALHM6, CAPN8, CASP5, CBR1, CCR1, CD1C, CD274, CD38, CDC42EP2, CDHR5, CEACAM19, CFAP210, CFB, CIMAP1B, CIROZ, CLEC6A, CLU, CMPK2, CNDP2, COLEC12, COXFA4L3, CPAMD8, CR1L, CTSL, CUL1, CXCL10, CXCL11, CXCL9, CYB5A, DDX60, DDX60L, DEFB1, DEPTOR, DHX58, DPYS, DTNA, DTX3L, DYSF, ECE2, EGR1, EIF2AK2, ELOVL3, ENHO, ENPP2, EPHB2, EPHB3, EPSTI1, ETV7, F3, FAM171B, FAM20A, FBLN7, FBXO39, FBXO6, FCGR1A, FCGR3A, FCN2, FFAR2, FGL2, FLT1, FMNL2, FOSL1, FPR1, FPR2, FRMD3, FZD5, GBP1, GBP2, GBP4, GBP5, GBP6, GCH1, GLDN, GMPR, GPBAR1, GPR84, H1-2, HELZ2, HERC5, HERC6, HESX1, HHLA2, HSD3B7, HSPA6, HTRA1, IDH1, IDO1, IDO2, IFI27, IFI35, IFI44, IFI44L, IFI6, IFIH1, IFIT1, IFIT2, IFIT3, IFITM1, IFITM3, IGF2BP3, IGSF10, IL1RN, IL27, IL4I1, INSL6, IRF7, ISG15, ISG20, ITGA7, KCNJ10, KIAA1958, KIT, KLHDC7B, KMO, KREMEN1, LAMP3, LAP3, LENG9, LGALS3BP, LGALS9, LGI4, LILRB1, LILRB4, LIMCH1, LMNB1, LRRC4, LY6E, LYPD5, MAFB, MAP3K7CL, MARCKS, MARCO, MFSD2A, MMP19, MS4A4A, MSR1, MT2A, MTHFD2, MUC1, MX1, MX2, MYO7B, MYOF, NAPA, NCAPH2, NCF1, NEXN, NGFR, NMI, NR4A2, NRN1, NT5C3A, OAS1, OAS2, OAS3, OASL, OLFML2B, OPLAH, OTOF, P2RY12, P3H3, PALD1, PARP12, PARP14, PARP9, PDCD1LG2, PEX5L, PGAP1, PHLDB3, PLAC8, PLEKHN1, PLEKHS1, PLSCR1, PLSCR4, PRICKLE1, PRKAG3, PSMB9, PSME2, PTPRU, RAB20, RAB39A, RASGEF1B, RASSF8, RBFOX3, RGL1, RIGI, RMI2, RPH3A, RRAS, RSAD2, RTP4, RUFY4, RUMY3, SAMD4A, SAMD9L, SCN4B, SDC3, SDSL, SECTM1, SEPTIN3, SEPTIN4, SERPING1, SH2B2, SHISA4, SIGLEC1, SIGLEC11, SIGLEC16, SIRPD, SLAMF7, SLAMF8, SLC12A8, SLC16A14, SLC31A2, SLC6A12, SMCO4, SMIM10L2A, SMTNL1, SPATS2L, SPRY1, SRGAP3, STAC3, STAT1, STAT2, TAP1, TCN2, TGM2, TIFA, TMEM8B, TMPRSS3, TNFRSF11A, TNFRSF12A, TNFSF10, TNFSF13B, TNS1, TOR1B, TRIM2, TRIM22, TULP2, TYMP, UBE2L6, UNC45B, USP18, VAMP5, VSIG1, WARS1, XAF1, ZBP1, ZSWIM4

Column: BLOODA_ADV-2022-008445-mmc2.xlsx-2_doses-Day_0_vs_Day7
Caption: Supplemental File 2
Genes (129): ABCA1, AGMAT, ARHGAP44, ASF1B, ASPM, ATF3, AZU1, BIRC5, BUB1, BUB1B, CALB1, CCNA2, CCNB1, CCNB2, CCNF, CD27, CDC20, CDC25A, CDC25C, CDC45, CDC6, CDCA2, CDCA3, CDCA5, CDCA7, CDCA8, CDK1, CDKN3, CDT1, CENPA, CENPF, CENPM, CENPU, CEP55, CFAP210, CIT, CKAP2L, CLSPN, CXCL2, DEPDC1, DEPDC1B, DIAPH3, DLGAP5, DMC1, DSE, DTL, DUSP1, E2F7, E2F8, EGR1, ESCO2, ETV5, EXO1, FBXO43, FCRL3, FOS, FOSB, FOXM1, GINS1, GINS2, GTSE1, H1-2, HES1, HJURP, HMMR, IFI27, IFIT3, IL1B, KCNA6, KCNK5, KIF11, KIF14, KIF15, KIF18B, KIF20A, KIF2C, KIF4A, KIFC1, KLF4, MCM10, MCM2, MCM4, MELK, MKI67, MLXIPL, MND1, MYBL2, NECTIN4, NEIL3, NEK2, NUSAP1, PBK, PCLAF, PCNA, POC1A, POLQ, PPP1R15A, RAD51, RRM2, SACK1D, SCN4B, SERPINB2, SERPINE1, SGK1, SKA1, SKA3, SKIL, SPC24, SPC25, SPRED2, STMN1, TCF19, TICRR, TK1, TMEM51, TOP2A, TP63, TPX2, TRIM47, TRIP13, TRNP1, TROAP, TTK, TULP2, TYMS, UBE2C, ZNF367, ZSWIM4, ZWINT

Column: BLOODA_ADV-2022-008445-mmc2.xlsx-2_doses-Day_2_vs_Day7
Caption: Supplemental File 2
Genes (614): ABCA1, ABCD2, ACOD1, ACOX2, ACP2, ACSL1, ACSL6, ACVR1B, ACVRL1, ADA2, ADAMTS5, ADAP2, ADCY5, ADGRV1, ADM, AFF2, AGMAT, AGRN, AIM2, AJUBA, ALDH1A3, ALDH7A1, ALOX12B, ANKRD18A, ANKRD22, ANLN, ANXA10, APCDD1, APOBEC3A, APOE, APOL1, APOL3, APOL4, APOL6, APOLD1, AQP3, AQP9, ARFGEF3, ARHGAP23, ASPM, ATF3, ATF5, ATP1B1, ATP1B2, ATP2C2, AXL, AZU1, BACH1, BAIAP2L2, BAIAP3, BATF2, BATF3, BCL11B, BCL2A1, BCL2L14, BCL2L15, BIRC5, BLVRA, BST2, BUB1, BUB1B, C14orf132, C1QA, C1QB, C1QC, C1QTNF6, C1orf162, C2, C21orf58, C3AR1, CA14, CA6, CACNA1I, CACNB4, CALHM6, CARD6, CASP5, CASP7, CATSPERQ, CBX2, CCL2, CCNA2, CCNB1, CCNB2, CCNF, CCR1, CCR2, CCRL2, CD180, CD1C, CD27, CD274, CD300E, CD300LD, CD34, CD38, CD83, CDC20, CDC25A, CDC42EP2, CDCA2, CDCA3, CDCA5, CDCA7, CDCA7L, CDCA8, CDHR5, CDK1, CDK18, CDKN1C, CDKN3, CDNF, CEACAM19, CEACAM6, CEBPE, CENPA, CENPE, CENPF, CENPM, CEP170B, CEP55, CFB, CHMP5, CIMAP1B, CIROZ, CISH, CKAP2L, CLEC4G, CLEC6A, CLU, CMKLR1, CMPK2, CNDP2, COL17A1, COL4A2, COL6A3, COXFA4L3, CPAMD8, CPXM1, CR1L, CRIP2, CTSG, CTSL, CUL1, CXCL10, CXCL11, CXCL9, CYBB, CYP3A4, CYP4F22, DACT3, DAPK2, DDO, DDX60, DDX60L, DEFA4, DEPDC1, DEPDC1B, DEPTOR, DHDH, DHRS9, DHX58, DLGAP5, DMC1, DNAH10, DPP4, DPYS, DRAM1, DSC1, DSE, DTX3L, DUSP6, DYNLT2B, DYSF, E2F7, E2F8, EBF4, EDAR, EDNRB, EFNA5, EGR2, EGR3, EIF2AK2, ELANE, ELOVL3, ENPP2, EPB41L3, EPHB2, EPHB3, EPSTI1, EPX, ERBB3, ESCO2, ESPN, ETV7, F3, FAM167B, FAM184A, FAM20A, FAM241B, FBLN5, FBLN7, FBP1, FBXL22, FBXO39, FBXO43, FBXO6, FCER1A, FCER1G, FCGR1A, FCGR2A, FCGR3A, FCN2, FCRLB, FFAR2, FGD2, FGFR2, FGL2, FHL2, FLVCR2, FMNL2, FOSL1, FPR1, FPR2, FRMD3, FXYD7, FZD5, GALNT14, GAS2L3, GAS6, GATA2, GBP1, GBP2, GBP4, GBP5, GCH1, GGT5, GGTA1, GIMAP4, GINS1, GINS2, GLDC, GLUL, GM2A, GMPR, GNB3, GPBAR1, GPC2, GPR19, GPR84, GTSE1, GZMK, HASPIN, HAVCR2, HCAR2, HCAR3, HELZ2, HERC5, HERC6, HES1, HESX1, HHLA2, HIC1, HJURP, HLA-DPA1, HLF, HMMR, HOXA1, HPCAL4, HPSE, HSD3B7, HSPA6, HTRA1, ICAM1, IDO1, IDO2, IFI27, IFI30, IFI35, IFI44, IFI44L, IFI6, IFIH1, IFIT1, IFIT2, IFIT3, IFITM1, IFITM3, IFNG, IFNGR2, IGF2BP3, IGSF6, IL10, IL15, IL15RA, IL1B, IL1RN, IL27, IL31RA, IL4I1, IL5RA, IQGAP3, IRF1, IRF7, IRF9, IRGM, ISG15, ISM1, JAK2, JUP, KCNJ2, KCNK5, KCNMA1, KCNMB1, KHDC1, KIF11, KIF14, KIF15, KIF18B, KIF20A, KIF2C, KIF4A, KIFC1, KIT, KLF4, KLHDC7B, KLHL31, KLHL32, KMO, KREMEN1, KRTCAP3, LAMP3, LAMP5, LAP3, LDLR, LENG9, LFNG, LGALS3BP, LGALS9, LGI4, LILRA3, LILRA5, LILRB1, LILRB2, LILRB4, LIMCH1, LIPE, LMNB1, LRP6, LRRC4, LRRN3, LSR, LY6E, LY96, LYPD5, MAFB, MAP1B, MAP3K7CL, MARCKS, MARCO, MCM10, MEFV, MEGF6, MELK, MFSD2A, MGAM2, MKI67, MKRN2OS, MKRN3, MLXIPL, MMP19, MND1, MORN4, MPEG1, MPO, MS4A4A, MSR1, MT2A, MTHFD2, MX1, MX2, MYBPC3, MYCBPAP, MYD88, MYO7B, MYOF, NAB2, NAMPT, NAPA, NCAPH2, NCF1, NECTIN2, NECTIN4, NEFL, NEFM, NEIL3, NEK2, NEURL1B, NEXN, NGFR, NID1, NLRP3, NMI, NRIP1, NRN1, NRN1L, NT5C3A, OAS1, OAS2, OAS3, OASL, OTOF, P2RY12, P2RY13, P2RY6, P3H3, PARP12, PARP14, PARP9, PBK, PCLAF, PCOLCE2, PDCD1LG2, PDE6C, PEX5L, PFKFB3, PGAP1, PHKA1, PLA2G2C, PLAC8, PLAC9, PLEKHG5, PLEKHS1, PLET1, PLK1, PLSCR1, PML, PNP, POGLUT2, PPARGC1A, PPFIA4, PRLR, PRR22, PRRT4, PRSS1, PSME2, PSTPIP2, PTGDR, PTPRO, PTPRU, RAB20, RAB39A, RASGEF1B, RDM1, RFX8, RGL1, RIGI, RIN2, RIPK2, RLN1, RNASE3, RPH3A, RRM2, RSAD2, RTP4, RUFY4, RUMY3, S1PR3, SAMD4A, SAMD9, SAMD9L, SAT1, SCARB2, SCIMP, SCML1, SCUBE2, SDC3, SDSL, SECTM1, SEMA6C, SEPTIN3, SEPTIN4, SERPINA1, SERPINB2, SERPING1, SH2B2, SHISA4, SIGLEC1, SIGLEC11, SIGLEC14, SIGLEC16, SIRPD, SIRPG, SKA1, SKA3, SLA, SLAMF7, SLAMF8, SLC12A8, SLC16A10, SLC16A14, SLC27A2, SLC27A5, SLC2A5, SLC2A6, SLC31A2, SLC43A3, SLC6A12, SLC8A1, SLPI, SMCO4, SMIM10L2A, SMIM24, SMKR1, SMPDL3A, SMTNL1, SP110, SPATS2L, SPC24, SPC25, SPINK2, SPNS3, SPRED2, SRC, ST3GAL5, ST8SIA1, STAC3, STARD8, STAT1, STAT2, STMN3, STRC, STYK1, SV2A, SV2C, SYN2, SYP, TAP1, TAS2R4, TBL2, TCF7, TCF7L2, TCN2, TGM2, THBS4, THEM4, THEM5, TICRR, TK1, TLE2, TLR1, TLR4, TLR7, TLR8, TMC3, TMEM200A, TMEM204, TMEM272, TMEM51, TMEM8B, TMT1B, TNF, TNFAIP6, TNFRSF12A, TNFSF10, TNFSF13B, TNFSF15, TNS1, TNXB, TOM1L1, TOP2A, TOR1B, TPMT, TPTEP2-CSNK1E, TPX2, TRIB1, TRIM2, TRIM22, TRIM47, TRIP13, TRMT6, TROAP, TRPV4, TSHR, TYMP, TYMS, UBASH3A, UBE2C, UBE2L6, UNC45B, UNC80, USP18, USP2, USP43, UTS2, VAMP5, VDR, VPS37C, VSIG1, VSIG10L, VSIG8, VSTM2L, WARS1, WDFY1, WNT10B, XAF1, XCL1, ZBP1, ZC3HAV1L, ZNF205, ZNF391, ZNF425, ZNF703, ZWINT

Column: BLOODA_ADV-2022-008445-mmc2.xlsx-3_doses-Day_0_vs_Day2
Caption: Supplemental File 2
Genes (90): ADAMTS5, AGRN, ANKRD22, APOBEC3A, APOL6, BST2, CASP5, CD1C, CD38, CFB, CMPK2, CPAMD8, CTSL, CXCL10, CXCL11, DDX60, DDX60L, DEFB1, DHX58, EIF2AK2, EPSTI1, FBXO39, FMNL2, FRMD3, GBP1, GBP5, GMPR, HELZ2, HERC5, HERC6, HESX1, IDO1, IFI27, IFI35, IFI44, IFI44L, IFI6, IFIT1, IFIT2, IFIT3, IFIT5, IFITM1, IFITM3, IL4I1, IRF7, ISG15, ISG20, JUP, KLHDC7B, LAMP3, LAP3, LGALS3BP, LY6E, MARCKS, MSR1, MX1, MX2, NEXN, NT5C3A, OAS1, OAS2, OAS3, OASL, OTOF, PARP12, PARP14, PARP9, PGAP1, PLAC8, PLSCR1, RGL1, RSAD2, RUFY4, SAMD4A, SAMD9L, SEPTIN4, SERPING1, SIGLEC1, SPATS2L, TCN2, TENT5A, TNS1, TRIM22, UBE2L6, USP18, VAMP5, WARS1, XAF1, ZBP1, ZCCHC2

Column: BLOODA_ADV-2022-008445-mmc2.xlsx-3_doses-Day_2_vs_Day7
Caption: Supplemental File 2
Genes (179): ABCA1, ADM5, AGRN, ANKRD22, APOBEC3A, ARHGAP23, ASPM, BATF2, BCL2L14, BIRC5, BLVRA, BST2, C1QA, C1QB, C1QC, C2, C21orf58, CASP5, CCDC102A, CCL8, CCNA2, CCNB1, CCR1, CCRL2, CD300E, CDC20, CDC42EP2, CDCA2, CDKN1A, CDKN1C, CENPF, CEP55, CFB, CIMAP1B, CMPK2, CPAMD8, CTSL, CXCL10, CXCL11, DDX60, DDX60L, DEPDC1, DEPDC1B, DHX58, DLGAP5, DUSP6, EIF2AK2, EPHB2, EPSTI1, FCER1G, FCGR1A, FCGR3A, FGL2, FLVCR2, FMNL2, FPR2, FRMD3, GBP1, GBP4, GBP5, GMPR, GPBAR1, GPR84, GTSE1, HELZ2, HERC5, HERC6, HESX1, HMMR, HSPA6, IDO1, IFI27, IFI30, IFI35, IFI44, IFI44L, IFI6, IFIH1, IFIT1, IFIT2, IFIT3, IFIT5, IFITM1, IFITM3, IL1RN, IL27, IL4I1, IRF7, ISG15, JUP, KCNJ2, KCNMB1, KIAA1958, KIF18B, KIF2C, KIF4A, KIFC1, KLHDC7B, LAMP3, LAP3, LGALS3BP, LGALS9, LMO2, LY6E, MAFB, MARCKS, MKI67, MS4A4A, MSR1, MX1, MX2, MYOF, NAB2, NAPA, NEXN, NRIP1, NT5C3A, OAS1, OAS2, OAS3, OASL, OTOF, PARP12, PARP14, PARP9, PBK, PGAP1, PLAC8, PLS3, PLSCR1, PRLR, RAB39A, RGL1, RIGI, RIN2, RSAD2, RTP4, RUFY4, SAMD4A, SAMD9L, SAT1, SDC3, SECTM1, SEPTIN4, SERPING1, SH2B2, SH3RF1, SHISA4, SIGLEC1, SLC1A3, SLC31A2, SLC6A12, SPATS2L, SRC, STAC3, STARD8, STAT1, STAT2, TCN2, TGM2, TNFSF10, TNFSF13B, TNS1, TOP2A, TOR1B, TPX2, TRIM22, TROAP, TYMP, UBE2C, UBE2L6, USP18, VAMP5, VDR, VSIG10L, WARS1, XAF1, ZBP1, ZCCHC2

Column: BLOODA_ADV-2022-008445-mmc2.xlsx-Day2-2_doses_vs_3_doses-Gene
Caption: Supplemental File 2
Genes (13): AKR1E2, FHL2, GLB1L3, GPR34, MTUS1, NEGR1, NOMO3, PNMA3, RETREG1, ROBO1, SAMD12, SERPINB2, TLCD2
